Source: Rummagene, which extracts columns of genes from supplementary tables. Genes are given as human symbols even where the study used another organism, and not in the table's order.

Genes (60): APPBP2, CYB561, DDX42, PSMC5, METTL2A, DDX5, BRIP1, EFCAB3, GH2, KCNH6, FTSJ3, STRADA, TANC2, POLG2, PTRH2, DCAF7, ERN1, VMP1, TEX2, CSH1, TRIM25, PRR11, SCN4A, CA4, TUBD1, BCAS3, CEP95, RPS6KB1, PPM1D, RNFT1, TLK2, CSH2, TACO1, PRR29, SMARCD2, CD79B, CHCT1, SKA2, LIMD2, MRC2, MILR1, TBX2, INTS2, USP32, ACE, GH1, DHX40, CSHL1, MED13, RNF43, TOM1L1, HEATR6, CCDC47, NACA2, MAP3K3, ICAM2, TBX4, TMEM100, CLTC, PECAM1
Column: 41467_2020_19291_MOESM7_ESM.xlsx-Fig1b-Gene

Genes (59): PECAM1, CSH2, DHX40, KCNH6, TUBD1, MAP3K3, TMEM100, SCN4A, TBX2, ACE, ERN1, RPS6KB1, PPM1D, POLG2, CLTC, DDX5, FTSJ3, NACA2, RNFT1, CCDC47, CYB561, TOM1L1, VMP1, PRR11, METTL2A, RNF43, DCAF7, HEATR6, APPBP2, CEP95, SKA2, LIMD2, PTRH2, GH1, TRIM25, PSMC5, TBX4, BCAS3, CSH1, USP32, CHCT1, SMARCD2, CA4, MED13, CD79B, BRIP1, ICAM2, TANC2, CSHL1, GH2, TEX2, TACO1, PRR29, MRC2, TLK2, INTS2, DDX42, STRADA, MARCHF10
Column: 41467_2020_19291_MOESM7_ESM.xlsx-Sup_Fig2f-Gene

Paper: PMC7599336
